Paper: PMC3561084
Gene lists read by software from the paper's tables and supplementary files (Rummagene). Names were converted to human gene symbols, whatever the organism studied; row order is not kept.

Column: pgen.1003225.s007.xls-ST6_-Replication_MS_GWAS_data-implicated_gene_s
Caption: core-fucosylated biantennary species, providing five relative intensities registered per IgG subclass (Tables S5 and **S6**)  Summary data for all single-nucleotide polymorphisms with replicated in the LLS cohort.(XLS)  Click here for additional data file
Genes (11): KMT5B BACH2 IKZF1 FUT8 PRRT1 RECK B4GALT1 PEX5 ST6GAL1 LAMB1 SLC38A10
